Paper: PMC10357633
Gene lists read by software from the paper's tables and supplementary files (Rummagene). Names were converted to human gene symbols, whatever the organism studied; row order is not kept.

Column: 13578_2023_1069_MOESM5_ESM.csv--Unnamed_0
Caption: Additional file 5
Genes (1575): A2M, ABCA1, ABCA10, ABCA6, ABCA8, ABCA9, ABCC9, ABCG2, ABI3BP, ABL2, ABLIM1, ACAN, ACKR1, ACKR4, ACP5, ACSL1, ACTA1, ACTA2, ACTB, ACTC1, ACTN2, ADAM28, ADAMTS1, ADAMTS12, ADAMTS14, ADAMTS18, ADAMTS5, ADAMTS9, ADAMTSL3, ADAP2, ADGRF5, ADGRL4, ADH1B, ADH1C, ADM, ADM2, ADRA2A, AFDN, AGBL2, AGT, AGTR1, AGTR2, AHSP, AIF1, AIF1L, AKAP1, AKAP12, AKAP19, ALAS2, ALCAM, ALDH1A1, ALOX5AP, ALPL, ANGPT1, ANGPT2, ANGPTL1, ANGPTL2, ANGPTL4, ANK1, ANKRD1, ANKRD22, ANKS1B, ANLN, ANO3, ANO5, ANOS1, ANPEP, ANTXR1, ANXA1, ANXA11, ANXA13, ANXA2, AOC2, AP1S2, APBB1IP, APLNR, APOBEC2, APOBEC3A, APOC1, APOD, APOE, APOLD1, AQP1, AQP4, AQP9, ARAP2, AREG, ARG1, ARHGAP15, ARHGAP18, ARHGAP20, ARHGAP29, ARHGAP36, ARHGAP6, ARHGDIB, ARID5B, ARL4A, ARL6IP1, ARPP21, ARRB2, ASAH1, ASB5, ASGR2, ASPA, ASPM, ASPN, ASRGL1, ATAD2, ATF3, ATP10B, ATP1A2, ATP1B1, ATP2B1, ATP6V0D2, ATP6V1G2, AURKA, AURKB, AVPR1A, AZU1, B2M, B3GALT2, BAG3, BAMBI, BCL2A1, BDNF, BEST3, BGLAP, BGN, BIN1, BIRC3, BIRC5, BLCAP, BMP2, BMP5, BNIP3, BOC, BRI3, BRINP1, BST2, BTC, BTG2, BUB1, BUB1B, C12orf56, C19orf38, C19orf81, C1QA, C1QB, C1QC, C1QTNF12, C1QTNF3, C1R, C1S, C1orf162, C1orf54, C2, C21orf58, C3, C3AR1, C5AR1, C7, C9, CA14, CA2, CA3, CA4, CADM1, CADM2, CADM4, CALCR, CALCRL, CALD1, CALM1, CAP2, CAPN6, CARD16, CATSPER1, CAV1, CAV2, CAV3, CAVIN2, CCDC102B, CCDC141, CCDC170, CCDC34, CCDC62, CCDC68, CCDC80, CCL14, CCL2, CCL20, CCL21, CCL22, CCL3, CCL3L1, CCL4, CCL4L2, CCL5, CCN1, CCN2, CCN4, CCNA2, CCNB1, CCNB2, CCND1, CCR1, CCR10, CCR5, CCR7, CCRL2, CD14, CD163, CD163L1, CD1C, CD209, CD22, CD226, CD24, CD28, CD300LB, CD300LG, CD34, CD36, CD37, CD4, CD48, CD52, CD53, CD6, CD74, CD82, CD83, CD84, CD86, CD9, CD93, CDA, CDC20, CDC20B, CDCA3, CDCA8, CDH1, CDH11, CDH12, CDH13, CDH18, CDH19, CDH2, CDH20, CDH22, CDH5, CDH6, CDK1, CDK12, CDKN1C, CDKN3, CDT1, CEACAM16, CEBPD, CELA2B, CENPA, CENPE, CENPF, CENPK, CENPM, CENPW, CENPX, CEP41, CEP55, CFAP53, CFH, CFHR1, CFL2, CGREF1, CHAD, CHL1, CHODL, CHORDC1, CHP2, CHRDL1, CHRNA1, CHRNB1, CHRND, CHST3, CHST9, CIMIP2C, CKAP2, CKAP5, CKB, CKM, CKMT2, CKS1B, CKS2, CLCN5, CLDN5, CLEC10A, CLEC11A, CLEC12A, CLEC14A, CLEC2B, CLEC3A, CLEC4E, CLEC7A, CLIC3, CLSPN, CLU, CMTM5, CMYA5, CNMD, CNNM1, CNP, CNTFR, CNTNAP2, COBL, COL10A1, COL11A1, COL11A2, COL12A1, COL14A1, COL15A1, COL19A1, COL1A1, COL1A2, COL20A1, COL21A1, COL2A1, COL3A1, COL4A1, COL4A2, COL5A1, COL5A2, COL6A2, COL6A3, COL6A6, COL8A1, COL9A1, COL9A2, COL9A3, COLEC12, COMP, COPZ2, CORO1A, COTL1, COX4I2, COX6A2, COXFA4L2, COXFA4L3, CPA3, CPA5, CPE, CPEB4, CPED1, CPM, CPVL, CR1, CR1L, CRABP1, CRABP2, CRACR2B, CREG1, CREM, CRIP2, CRISPLD1, CRISPLD2, CRTAM, CRYAB, CSF1R, CSF2RA, CSF3R, CSRNP3, CSRP2, CST3, CST7, CSTA, CSTB, CTHRC1, CTNNAL1, CTSB, CTSC, CTSD, CTSH, CTSK, CTSL, CTSS, CX3CR1, CXCL1, CXCL12, CXCL14, CXCL16, CXCL2, CXCL3, CXCL5, CXCL8, CXCR4, CYB5R1, CYBA, CYBB, CYGB, CYP1B1, CYP2E1, CYSLTR1, CYTH4, CYTIP, CYTL1, DAB1, DAB2, DAGLA, DBI, DCDC2C, DCHS2, DCLK1, DCN, DDIT4, DDX5, DDX51, DEPDC1, DEPP1, DES, DGKI, DHRS9, DIO2, DIPK2B, DISP2, DKK1, DLEU7, DLGAP5, DLK1, DLX3, DMD, DMKN, DMP1, DNAAF1, DNAH17, DNAJA1, DNAJA4, DNAJB1, DNAJB4, DNM3, DOCK9, DOK2, DPEP2, DPP4, DPYSL5, DRAXIN, DSC2, DSP, DST, DUSP1, DUSP11, DUSP2, DUSP23, DUSP5, DUSP6, DUT, EBF2, ECRG4, ECSCR, ECT2, EDA, EDIL3, EDN1, EDN3, EDNRA, EDNRB, EFEMP1, EFHB, EFHD2, EFNA1, EFNA5, EGFL6, EGFL7, EGFLAM, EGFR, EGR1, EGR2, ELAPOR1, ELK3, ELN, EMCN, EMP1, ENG, ENO1, ENO2, ENO3, ENPEP, ENPP1, ENPP2, ENPP3, ENPP6, ENTPD3, EPAS1, EPB41, EPCAM, EPHA3, EPHA7, EPS8, EPYC, ERBB3, EREG, ERRFI1, ESAM, ESCO2, ESF1, ESRRG, ETS1, ETV2, ETV7, EVI2B, F13A1, F8, FABP4, FABP5, FAM111B, FAM13C, FAM162A, FAM162B, FAM167B, FAM171B, FAM3B, FAP, FAT4, FBLN1, FBLN5, FBN1, FBN2, FBXO5, FCER1G, FCER2, FCGR1A, FCGR2A, FCGR2B, FCGR2C, FCGR3A, FCGRT, FCN1, FGF1, FGF10, FGF7, FGFBP2, FGFR3, FGL2, FGR, FHL1, FHL2, FIBIN, FIGN, FILIP1, FILIP1L, FITM1, FLRT2, FLRT3, FLT1, FMO1, FMOD, FN1, FNDC1, FNDC11, FNDC5, FOLR2, FOS, FOSB, FOXC1, FOXD3, FPR1, FRMD1, FRMD6, FRZB, FSTL1, FSTL5, FTH1, FTL, FXYD5, FYB1, G0S2, GABRD, GADD45B, GAPDH, GAS2, GAS2L3, GAS7, GASK1B, GAST, GATA2, GATM, GBP3, GCG, GEM, GFRA1, GFRA2, GFRA3, GGTA1, GIMAP4, GIMAP7, GINS2, GJA1, GJA4, GJA5, GJD3, GK, GLRX, GLUL, GMFG, GNG11, GNG2, GOLGA8H, GPC1, GPC3, GPM6B, GPNMB, GPR141, GPR160, GPR17, GPR183, GPR34, GPR84, GPSM3, GPX1, GPX3, GREB1L, GREM1, GRN, GRP, GSDME, GTSE1, GUCY1A1, GUCY1A2, GUCY1B1, GYPA, GYPB, H1-0, H1-1, H1-2, H1-3, H1-5, H1-6, H2AC11, H2AC12, H2AC13, H2AC14, H2AC16, H2AC20, H2AC21, H2AC8, H2AZ2, H2BC13, H2BC17, H2BC26, H2BC3, H2BC9, H3-3B, H3C1, H3C10, H3C11, H3C2, H3C3, H3C8, H4C2, H4C3, H4C5, HAPLN1, HBA1, HBA2, HBB, HBEGF, HBG1, HBG2, HBM, HBZ, HCAR2, HCK, HCST, HES1, HES4, HES6, HGF, HHIP, HILPDA, HJURP, HLA-A, HLA-B, HLA-C, HLA-DMA, HLA-DMB, HLA-DPA1, HLA-DPB1, HLA-DQA1, HLA-DQA2, HLA-DRA, HLA-DRB1, HLA-E, HMBS, HMGA1, HMGB1, HMGB2, HMGB3, HMMR, HMOX1, HPGDS, HS3ST1, HSP90AA1, HSP90B1, HSPA1A, HSPA1B, HSPA5, HSPA6, HSPB1, HSPB3, HSPB9, HSPH1, HTRA1, IBSP, ICAM1, ID1, ID2, ID3, IER3, IER5, IFI16, IFI27, IFI30, IFIT2, IFIT3, IFITM2, IFITM3, IFITM5, IFT25, IGFBP2, IGFBP3, IGFBP4, IGFBP5, IGFBP6, IGFBP7, IGLL1, IGSF10, IGSF11, IGSF6, IKZF1, IL10RA, IL11RA, IL13RA2, IL17B, IL18, IL1A, IL1B, IL1RAP, IL1RN, IL2RG, IL32, IL33, IL33R, IL3RA, IL40, IL4I1, IL5RA, IL6, IL7R, ILDR2, INHBA, INHBE, IQCN, IQGAP2, IRAG1, IRF1, IRF4, IRF8, ISG15, ISG20, ISLR, ITGA1, ITGA10, ITGA11, ITGA2, ITGA2B, ITGA6, ITGA8, ITGAL, ITGAX, ITGB2, ITGB8, ITIH5, ITIH6, ITM2A, ITM2C, ITPKA, JAG1, JPT1, JUN, JUNB, KANK4, KCNAB1, KCNC3, KCNJ15, KCNJ3, KCNJ8, KCNQ3, KCTD12, KDR, KERA, KIF11, KIF15, KIF18A, KIF1A, KIF20A, KIF20B, KIF23, KIF24, KIF2C, KIT, KLF6, KLHL40, KLHL41, KMO, KNL1, KNSTRN, KPNA2, KRT1, KRT14, KRT15, KRT17, KRT18, KRT19, KYNU, L1CAM, LAIR1, LAMA2, LAMA3, LAMA4, LAMB1, LAMB3, LAMC1, LANCL2, LAPTM5, LAT2, LAX1, LBH, LCP1, LCP2, LDHA, LEP, LGALS1, LGALS3, LGI1, LGI4, LGMN, LIFR, LILRA5, LILRB2, LILRB3, LILRB4, LILRB5, LIN28B, LIPA, LMOD1, LMOD3, LMTK1, LOX, LOXL2, LOXL4, LPAR6, LPL, LRG1, LRP4, LRRC17, LRRC2, LRRC32, LRRK2, LRRN3, LRRTM4, LRTM1, LSP1, LST1, LTBP1, LTBP2, LUM, LVRN, LXN, LY6E, LY86, LY9, LY96, LYVE1, MAB21L1, MAB21L2, MAD2L1, MADCAM1, MAF, MAFB, MAL, MAMDC2, MAN1A1, MAP1B, MAP3K8, MARCKS, MATN1, MATN2, MATN3, MATN4, MBP, MCAM, MCM4, MCTP1, MDGA2, MECOM, MEF2C, MEGF10, MELTF, MEOX2, MEPE, MEST, MET, METRN, MFAP4, MFAP5, MFGE8, MGLL, MGP, MGST1, MIMS2, MIS18BP1, MKI67, MKX, MLKL, MMP1, MMP10, MMP11, MMP13, MMP15, MMP16, MMP19, MMP9, MMRN1, MMRN2, MND1, MNDA, MNS1, MORN5, MOXD1, MPEG1, MPO, MPZ, MRC1, MRLN, MS4A14, MS4A4A, MS4A6A, MS4A7, MSC, MSR1, MSTN, MT-ATP6, MT-CO1, MT-CYB, MT-ND4, MT1A, MT1E, MT1F, MT1G, MT1H, MT1M, MT1X, MT2A, MTRFR, MTSS1, MTUS1, MX2, MXRA5, MXRA8, MYB, MYBPC1, MYBPHL, MYC, MYCT1, MYF5, MYH11, MYH13, MYH3, MYH8, MYL10, MYL11, MYL2, MYL4, MYL5, MYL6B, MYL9, MYLK, MYLK2, MYMK, MYMX, MYO16, MYOD1, MYOG, MYOM3, MYOT, MYOZ1, MYOZ2, MZB1, NAMPT, NCALD, NCAM2, NCAPD2, NCAPG, NCF1, NCF2, NCF4, NCKAP1L, NCOA4, NDC80, NEB, NEDD9, NEFM, NEGR1, NEK2, NEK9, NELL1, NELL2, NES, NEXN, NFKBIA, NFKBIZ, NGFR, NIBAN1, NIBAN3, NICOL1, NID1, NID2, NINJ1, NIPA1, NKAIN4, NKG7, NLRP3, NMRK2, NNAT, NNMT, NOTCH3, NOVA1, NPC2, NPFFR2, NPL, NPNT, NPPA, NR2F1, NR2F2, NR4A1, NR4A2, NR4A3, NRK, NRP1, NRP2, NRXN1, NT5M, NTM, NTNG1, NTRK2, NUCB2, NUDT14, NUF2, NUPR1, NUSAP1, OGN, OIT3, OLFML3, OLIG1, OLR1, OMD, OPRL1, OSGIN1, OSM, OSR2, OSTN, OTUD1, OXTR, P2RY12, P2RY13, P4HA2, PAGE2, PALMD, PANX3, PAPSS2, PARM1, PARP1, PARP11, PARP15, PATL2, PAX7, PBK, PCDH17, PCDH18, PCDH7, PCDH9, PCDHB10, PCDHB13, PCDHGA12, PCLAF, PCNA, PCOLCE, PDE4B, PDGFA, PDGFRA, PDGFRB, PDGFRL, PDLIM1, PDLIM3, PDLIM5, PDPN, PECAM1, PEG10, PEG3, PENK, PFN1, PGK1, PHACTR1, PHACTR3, PHEX, PHLDA1, PHYHIPL, PI15, PIEZO2, PIK3AP1, PILRA, PIMREG, PKHD1L1, PKIA, PLA2G10, PLA2G7, PLAAT4, PLAC8, PLAC9, PLAGL1, PLAU, PLAUR, PLBD1, PLCL1, PLEK, PLEKHA4, PLEKHH2, PLIN2, PLIN5, PLK1, PLK2, PLLP, PLN, PLOD2, PLP1, PLPP3, PLPPR4, PLTP, PLVAP, PLXDC1, PLXNA4, PLXNC1, PMAIP1, PMP2, PMP22, PNOC, PODXL, POLA2, POLR1F, POPDC1, POPDC3, POSTN, POU2F2, PPP1R12B, PPP1R14A, PPP1R14B, PPP1R15A, PPP1R1C, PRCP, PRDM1, PRDM11, PRDM16, PRELP, PRG4, PRIMA1, PRKCB, PRLR, PRND, PROCR, PRR11, PRRX1, PRSS35, PRSS57, PRXL2A, PSAP, PSRC1, PSTPIP1, PTAFR, PTCHD1, PTGDS, PTGES, PTGFR, PTGS2, PTH1R, PTN, PTPRB, PTPRC, PTPRE, PTPRZ1, PTTG1, PTX3, PVALEF, PYHIN1, RAB31, RAB3B, RAC2, RACGAP1, RAD51AP1, RAG1, RAG2, RAMP1, RAMP2, RAPGEF5, RAPSN, RARRES1, RASD1, RASGEF1B, RASL12, RASSF4, RBBP6, RBM24, RBMS3, RBP1, RBP4, RCAN1, RCSD1, RELN, RENBP, RFLNB, RGCC, RGR, RGS1, RGS10, RGS16, RGS2, RGS21, RGS3, RGS5, RGS9, RHAG, RHCE, RHOJ, RNASE1, RNASE11, RNASE2, RNASE6, RNASET2, ROBO4, RPL13, RPL13A, RPL21, RPL31, RPS27, RRAD, RRM2, RSL1D1, RSPO3, RUFY4, RUNX1T1, RUNX2, S100A1, S100A10, S100A11, S100A12, S100A13, S100A16, S100A4, S100A6, S100A8, S100A9, S100B, S100P, S1PR3, SAA1, SAMHD1, SAMSN1, SAT1, SCD, SCG5, SCIN, SCN3A, SCN4A, SCN7A, SCRG1, SCRIB, SDF2L1, SEC31B, SELE, SELENOM, SELENOP, SELENOW, SEMA3B, SEMA3C, SEMA5A, SERINC5, SERPINA1, SERPINA11, SERPINA12, SERPINB10, SERPINE1, SERPINE2, SERPINF1, SERPING1, SERPINI1, SERTAD1, SERTM2, SFRP1, SFRP2, SFRP4, SGCA, SGK1, SGMS2, SGO1, SGO2, SH2B2, SH2D1A, SH3BGRL3, SH3GL2, SHD, SHOX, SIGLEC15, SIRPB1, SIRT2, SLA, SLAMF7, SLAMF9, SLC11A1, SLC15A3, SLC16A10, SLC24A4, SLC25A18, SLC25A34, SLC25A37, SLC25A39, SLC2A1, SLC2A3, SLC2A6, SLC37A2, SLC43A2, SLC4A1, SLC51A, SLC5A3, SLC8A1, SLC9B2, SLCO2B1, SLCO4C1, SLF2, SLITRK2, SLITRK6, SMC2, SMC4, SMCO3, SMIM1, SMIM5, SMOC2, SMPX, SNCA, SNORC, SNX10, SOCS3, SOD2, SORBS1, SORBS2, SORCS1, SOST, SOSTDC1, SOX10, SOX2, SOX4, SOX7, SOX9, SP6, SPAG8, SPARC, SPARCL1, SPC25, SPDL1, SPEF2, SPG21, SPHKAP, SPI1, SPINT2, SPON1, SPON2, SPP1, SPRY1, SPTA1, SPTB, SREK1IP1, SRGN, SRL, SRPX, SSUH2, STAB1, STAC3, STAMBPL1, STC1, STC2, STEAP2, STEAP4, STKLD1, STMN1, STXBP2, SUCNR1, SULF1, SULT1E1, SUSD3, SVEP1, SVIL, SYK, SYN2, SYNE2, SYNGR2, SYNPO2, SYNPO2L, SYT1, SYT14, SYTL2, TAFA5, TAGAP, TAGLN, TASL, TBXAS1, TCEAL5, TCEAL7, TCF7L2, TCIM, TENT5A, TENT5C, TESC, TESPA1, TFEC, TFF3, TFPI, TFPI2, TFRC, TGFBI, TGFBR2, TGFBR3, TGM2, THBD, THBS1, THBS2, THBS4, THSD4, THSD7A, THY1, TIE1, TIGD4, TIMM8A, TIMP1, TIMP3, TINAGL1, TK1, TLR2, TLR4, TLR7, TM4SF1, TM4SF18, TMCC2, TMEFF2, TMEM119, TMEM176A, TMEM176B, TMEM31, TMEM38A, TMEM52, TMEM71, TMEM88, TMOD2, TMPO, TMSB10, TMSB15A, TMSB4X, TNC, TNF, TNFAIP3, TNFAIP6, TNFAIP8, TNFRSF11B, TNFRSF12A, TNFRSF1B, TNFSF10, TNFSF13B, TNFSF14, TNFSF15, TNIP3, TNMD, TNN, TNNC2, TNNI1, TNNI2, TNNT1, TNNT2, TNNT3, TOP2A, TOX3, TP73, TPM1, TPM2, TPM4, TPP1, TPPP3, TPSB2, TPX2, TRDN, TREM2, TRH, TRIM22, TRIM55, TRIM58, TROAP, TRPC6, TSC22D3, TSHZ2, TSPAN33, TSPAN7, TSPO2, TTK, TTLL7, TTN, TUBA1A, TUBB, TUBB1, TUBB3, TULP4, TYROBP, UACA, UBE2C, UBE2E3, UBE2L5, UBE2S, UBE2T, UCHL1, UCMA, UCP2, UNC45B, USP36, UTS2, VAMP5, VAMP8, VCAM1, VCAN, VCL, VEGFA, VGF, VGLL2, VGLL3, VIM, VMO1, VNN1, VPREB1, VPREB3, VSIG4, VSTM4, VWA5A, VWDE, VWF, WAS, WDFY4, WFDC2, WRNIP1, WWP2, XKR4, ZBTB18, ZDHHC19, ZFAND2A, ZFP36, ZNF106, ZNF185, ZNF267, ZNF385B, ZNF385D, ZNF425, ZNF572, ZNF620, ZNF783

Column: 13578_2023_1069_MOESM5_ESM.csv--gene
Caption: Additional file 5
Genes (1544): A2M, ABCA1, ABCA10, ABCA6, ABCA8, ABCA9, ABCC9, ABCG2, ABI3BP, ABL2, ABLIM1, ACAN, ACKR1, ACP5, ACSL1, ACTA1, ACTA2, ACTB, ACTC1, ACTN2, ADAM28, ADAMTS1, ADAMTS12, ADAMTS14, ADAMTS18, ADAMTS9, ADAMTSL3, ADAP2, ADGRF5, ADGRL4, ADH1B, ADH1C, ADM, ADRA2A, AFDN, AGBL2, AGT, AGTR1, AGTR2, AHSP, AIF1, AIF1L, AKAP12, AKAP19, ALAS2, ALCAM, ALDH1A1, ALOX5AP, ALPL, ANGPT1, ANGPT2, ANGPTL1, ANGPTL2, ANGPTL4, ANK1, ANKRD1, ANKRD22, ANKS1B, ANLN, ANO3, ANO5, ANOS1, ANPEP, ANTXR1, ANXA1, ANXA2, AOC2, AP1S2, APBB1IP, APLNR, APOBEC2, APOBEC3A, APOC1, APOD, APOE, APOLD1, AQP1, AQP4, AQP9, ARAP2, AREG, ARG1, ARHGAP15, ARHGAP18, ARHGAP20, ARHGAP29, ARHGAP36, ARHGAP6, ARHGDIB, ARID5B, ARL4A, ARL6IP1, ARPP21, ARRB2, ASAH1, ASB5, ASGR2, ASPA, ASPM, ASPN, ASRGL1, ATAD2, ATF3, ATP10B, ATP1A2, ATP1B1, ATP2B1, ATP6V0D2, ATP6V1G2, AURKA, AURKB, AVPR1A, AZU1, B2M, B3GALT2, BAG3, BAMBI, BCL2A1, BDNF, BEST3, BGLAP, BGN, BIN1, BIRC3, BIRC5, BLCAP, BMP2, BMP5, BNIP3, BOC, BRI3, BRINP1, BST2, BTC, BTG2, BUB1, BUB1B, C12orf56, C19orf38, C19orf81, C1QA, C1QB, C1QC, C1QTNF12, C1QTNF3, C1R, C1S, C1orf162, C1orf54, C2, C21orf58, C3, C3AR1, C5AR1, C7, C9, CA14, CA2, CA3, CA4, CADM1, CADM2, CADM4, CALCR, CALCRL, CALD1, CALM1, CAP2, CAPN6, CARD16, CATSPER1, CAV1, CAV2, CAV3, CAVIN2, CCDC102B, CCDC141, CCDC170, CCDC34, CCDC62, CCDC68, CCDC80, CCL2, CCL20, CCL22, CCL3, CCL3L1, CCL4, CCL4L2, CCL5, CCN1, CCN2, CCN4, CCNA2, CCNB1, CCNB2, CCND1, CCR1, CCR10, CCR5, CCR7, CCRL2, CD14, CD163, CD163L1, CD1C, CD209, CD22, CD226, CD24, CD28, CD300LB, CD300LG, CD34, CD36, CD37, CD4, CD48, CD52, CD53, CD6, CD74, CD82, CD83, CD84, CD86, CD9, CD93, CDA, CDC20, CDC20B, CDCA3, CDCA8, CDH1, CDH12, CDH13, CDH18, CDH19, CDH2, CDH20, CDH5, CDH6, CDK1, CDKN1C, CDKN3, CDT1, CEACAM16, CEBPD, CELA2B, CENPA, CENPE, CENPF, CENPK, CENPM, CENPW, CENPX, CEP41, CEP55, CFAP53, CFH, CFHR1, CFL2, CGREF1, CHAD, CHL1, CHODL, CHORDC1, CHP2, CHRDL1, CHRNA1, CHRNB1, CHRND, CHST3, CHST9, CIMIP2C, CKAP2, CKAP5, CKB, CKM, CKMT2, CKS1B, CKS2, CLCN5, CLDN5, CLEC10A, CLEC11A, CLEC12A, CLEC14A, CLEC2B, CLEC3A, CLEC4E, CLEC7A, CLIC3, CLSPN, CLU, CMTM5, CMYA5, CNMD, CNNM1, CNP, CNTFR, CNTNAP2, COBL, COL10A1, COL11A1, COL11A2, COL12A1, COL14A1, COL15A1, COL19A1, COL1A1, COL1A2, COL20A1, COL21A1, COL2A1, COL3A1, COL4A1, COL4A2, COL5A1, COL5A2, COL6A2, COL6A3, COL6A6, COL8A1, COL9A1, COL9A2, COL9A3, COLEC12, COMP, COPZ2, CORO1A, COTL1, COX4I2, COX6A2, COXFA4L2, COXFA4L3, CPA3, CPA5, CPE, CPEB4, CPED1, CPM, CPVL, CR1, CR1L, CRABP1, CRABP2, CRACR2B, CREG1, CREM, CRIP2, CRISPLD1, CRISPLD2, CRTAM, CRYAB, CSF1R, CSF2RA, CSF3R, CSRNP3, CSRP2, CST3, CST7, CSTA, CSTB, CTHRC1, CTNNAL1, CTSB, CTSC, CTSD, CTSH, CTSK, CTSL, CTSS, CX3CR1, CXCL1, CXCL12, CXCL14, CXCL16, CXCL2, CXCL3, CXCL5, CXCL8, CXCR4, CYB5R1, CYBA, CYBB, CYGB, CYP1B1, CYSLTR1, CYTH4, CYTIP, CYTL1, DAB1, DAB2, DAGLA, DBI, DCDC2C, DCHS2, DCLK1, DCN, DDIT4, DDX5, DEPDC1, DEPP1, DES, DGKI, DHRS9, DIO2, DIPK2B, DISP2, DKK1, DLEU7, DLGAP5, DLK1, DLX3, DMD, DMKN, DMP1, DNAAF1, DNAH17, DNAJA1, DNAJA4, DNAJB1, DNAJB4, DNM3, DOCK9, DOK2, DPEP2, DPP4, DPYSL5, DRAXIN, DSC2, DSP, DST, DUSP1, DUSP2, DUSP23, DUSP5, DUSP6, DUT, EBF2, ECRG4, ECSCR, ECT2, EDA, EDIL3, EDN1, EDN3, EDNRA, EDNRB, EFEMP1, EFHB, EFHD2, EFNA1, EFNA5, EGFL6, EGFL7, EGFLAM, EGFR, EGR1, EGR2, ELAPOR1, ELK3, ELN, EMCN, EMP1, ENG, ENO1, ENO2, ENO3, ENPEP, ENPP1, ENPP2, ENPP3, ENPP6, ENTPD3, EPAS1, EPB41, EPCAM, EPHA3, EPHA7, EPS8, EPYC, ERBB3, EREG, ERRFI1, ESAM, ESCO2, ESF1, ESRRG, ETS1, ETV2, ETV7, EVI2B, F13A1, F8, FABP4, FABP5, FAM111B, FAM13C, FAM162A, FAM162B, FAM167B, FAM171B, FAM3B, FAP, FAT4, FBLN1, FBLN5, FBN1, FBN2, FBXO5, FCER1G, FCER2, FCGR1A, FCGR2A, FCGR2B, FCGR2C, FCGR3A, FCGRT, FCN1, FGF1, FGF10, FGF7, FGFBP2, FGFR3, FGL2, FGR, FHL1, FHL2, FIBIN, FIGN, FILIP1, FILIP1L, FITM1, FLRT2, FLRT3, FLT1, FMO1, FMOD, FN1, FNDC1, FNDC5, FOLR2, FOS, FOSB, FOXC1, FOXD3, FPR1, FRMD1, FRMD6, FRZB, FSTL1, FSTL5, FTH1, FTL, FXYD5, FYB1, G0S2, GABRD, GADD45B, GAPDH, GAS2, GAS2L3, GAS7, GASK1B, GAST, GATA2, GATM, GBP3, GCG, GEM, GFRA1, GFRA2, GFRA3, GGTA1, GIMAP4, GIMAP7, GINS2, GJA1, GJA4, GJA5, GK, GLRX, GLUL, GMFG, GNG11, GNG2, GOLGA8H, GPC1, GPC3, GPM6B, GPNMB, GPR141, GPR160, GPR17, GPR183, GPR34, GPR84, GPSM3, GPX1, GPX3, GREB1L, GREM1, GRN, GRP, GSDME, GTSE1, GUCY1A1, GUCY1A2, GUCY1B1, GYPA, GYPB, H1-0, H1-1, H1-2, H1-3, H1-5, H1-6, H2AC11, H2AC12, H2AC13, H2AC14, H2AC16, H2AC20, H2AC21, H2AC8, H2AZ2, H2BC13, H2BC17, H2BC26, H2BC3, H2BC9, H3-3B, H3C1, H3C10, H3C11, H3C2, H3C3, H3C8, H4C2, H4C3, H4C5, HAPLN1, HBA1, HBA2, HBB, HBEGF, HBG1, HBG2, HBM, HBZ, HCAR2, HCK, HCST, HES1, HES4, HES6, HGF, HHIP, HILPDA, HJURP, HLA-A, HLA-B, HLA-C, HLA-DMA, HLA-DMB, HLA-DPA1, HLA-DPB1, HLA-DQA1, HLA-DQA2, HLA-DRA, HLA-DRB1, HLA-E, HMBS, HMGA1, HMGB1, HMGB2, HMGB3, HMMR, HMOX1, HPGDS, HS3ST1, HSP90AA1, HSP90B1, HSPA1A, HSPA1B, HSPA5, HSPA6, HSPB1, HSPB3, HSPB9, HSPH1, HTRA1, IBSP, ICAM1, ID1, ID2, ID3, IER3, IER5, IFI16, IFI27, IFI30, IFIT2, IFIT3, IFITM2, IFITM3, IFITM5, IGFBP2, IGFBP3, IGFBP4, IGFBP5, IGFBP6, IGFBP7, IGLL1, IGSF10, IGSF11, IGSF6, IKZF1, IL10RA, IL11RA, IL13RA2, IL17B, IL18, IL1A, IL1B, IL1RAP, IL1RN, IL2RG, IL32, IL33, IL33R, IL3RA, IL40, IL4I1, IL5RA, IL6, IL7R, ILDR2, INHBA, INHBE, IQCN, IQGAP2, IRAG1, IRF1, IRF4, IRF8, ISG15, ISG20, ISLR, ITGA1, ITGA10, ITGA2, ITGA6, ITGA8, ITGAL, ITGAX, ITGB2, ITGB8, ITIH5, ITIH6, ITM2A, ITM2C, ITPKA, JAG1, JPT1, JUN, JUNB, KANK4, KCNAB1, KCNC3, KCNJ15, KCNJ3, KCNJ8, KCNQ3, KCTD12, KDR, KERA, KIF11, KIF15, KIF18A, KIF1A, KIF20A, KIF20B, KIF23, KIF24, KIF2C, KIT, KLF6, KLHL40, KLHL41, KMO, KNL1, KNSTRN, KPNA2, KRT1, KRT14, KRT15, KRT17, KRT18, KRT19, KYNU, L1CAM, LAIR1, LAMA2, LAMA3, LAMA4, LAMB1, LAMB3, LAMC1, LANCL2, LAPTM5, LAT2, LAX1, LBH, LCP1, LCP2, LDHA, LEP, LGALS1, LGALS3, LGI1, LGI4, LGMN, LIFR, LILRA5, LILRB2, LILRB3, LILRB4, LILRB5, LIN28B, LIPA, LMOD1, LMOD3, LMTK1, LOX, LOXL2, LOXL4, LPAR6, LPL, LRG1, LRRC17, LRRC2, LRRC32, LRRK2, LRRN3, LRRTM4, LRTM1, LSP1, LST1, LTBP1, LTBP2, LUM, LVRN, LXN, LY6E, LY86, LY9, LY96, LYVE1, MAB21L1, MAB21L2, MAD2L1, MADCAM1, MAF, MAFB, MAL, MAMDC2, MAN1A1, MAP1B, MAP3K8, MARCKS, MATN1, MATN2, MATN3, MATN4, MBP, MCAM, MCM4, MCTP1, MDGA2, MECOM, MEF2C, MEGF10, MELTF, MEOX2, MEPE, MEST, MET, METRN, MFAP4, MFAP5, MFGE8, MGLL, MGP, MGST1, MIMS2, MIS18BP1, MKI67, MKX, MLKL, MMP1, MMP10, MMP13, MMP15, MMP16, MMP19, MMP9, MMRN1, MMRN2, MND1, MNDA, MNS1, MORN5, MOXD1, MPEG1, MPO, MPZ, MRC1, MRLN, MS4A14, MS4A4A, MS4A6A, MS4A7, MSC, MSR1, MSTN, MT-ATP6, MT-CO1, MT-CYB, MT-ND4, MT1A, MT1E, MT1F, MT1G, MT1H, MT1M, MT1X, MT2A, MTRFR, MTSS1, MTUS1, MX2, MXRA5, MXRA8, MYB, MYBPC1, MYBPHL, MYC, MYCT1, MYF5, MYH11, MYH13, MYH3, MYH8, MYL10, MYL11, MYL2, MYL4, MYL5, MYL6B, MYL9, MYLK, MYLK2, MYMK, MYMX, MYO16, MYOD1, MYOG, MYOM3, MYOT, MYOZ1, MYOZ2, MZB1, NAMPT, NCALD, NCAM2, NCAPD2, NCAPG, NCF1, NCF2, NCF4, NCKAP1L, NCOA4, NDC80, NEB, NEDD9, NEFM, NEGR1, NEK2, NEK9, NELL1, NELL2, NES, NEXN, NFKBIA, NFKBIZ, NGFR, NIBAN1, NIBAN3, NICOL1, NID1, NID2, NINJ1, NIPA1, NKAIN4, NKG7, NLRP3, NMRK2, NNAT, NNMT, NOTCH3, NOVA1, NPC2, NPFFR2, NPL, NPNT, NPPA, NR2F1, NR2F2, NR4A1, NR4A2, NR4A3, NRK, NRP1, NRP2, NRXN1, NT5M, NTM, NTNG1, NTRK2, NUCB2, NUDT14, NUF2, NUPR1, NUSAP1, OGN, OIT3, OLFML3, OLIG1, OLR1, OMD, OPRL1, OSGIN1, OSM, OSR2, OSTN, OTUD1, OXTR, P2RY12, P2RY13, P4HA2, PAGE2, PALMD, PANX3, PAPSS2, PARM1, PARP1, PARP15, PATL2, PAX7, PBK, PCDH17, PCDH18, PCDH7, PCDH9, PCDHB10, PCDHB13, PCLAF, PCNA, PCOLCE, PDE4B, PDGFA, PDGFRA, PDGFRB, PDGFRL, PDLIM1, PDLIM3, PDLIM5, PDPN, PECAM1, PEG10, PEG3, PENK, PFN1, PGK1, PHACTR1, PHACTR3, PHEX, PHLDA1, PHYHIPL, PI15, PIEZO2, PIK3AP1, PILRA, PIMREG, PKHD1L1, PKIA, PLA2G10, PLA2G7, PLAAT4, PLAC8, PLAC9, PLAGL1, PLAU, PLAUR, PLBD1, PLCL1, PLEK, PLEKHA4, PLEKHH2, PLIN2, PLIN5, PLK1, PLK2, PLN, PLOD2, PLP1, PLPP3, PLPPR4, PLTP, PLVAP, PLXDC1, PLXNA4, PLXNC1, PMAIP1, PMP2, PMP22, PNOC, PODXL, POLA2, POLR1F, POPDC1, POPDC3, POSTN, POU2F2, PPP1R12B, PPP1R14A, PPP1R14B, PPP1R15A, PPP1R1C, PRCP, PRDM1, PRDM16, PRELP, PRG4, PRIMA1, PRKCB, PRLR, PRND, PROCR, PRR11, PRRX1, PRSS35, PRSS57, PRXL2A, PSAP, PSRC1, PSTPIP1, PTAFR, PTCHD1, PTGDS, PTGES, PTGFR, PTGS2, PTH1R, PTN, PTPRB, PTPRC, PTPRE, PTPRZ1, PTTG1, PTX3, PVALEF, PYHIN1, RAB31, RAB3B, RAC2, RACGAP1, RAD51AP1, RAG1, RAG2, RAMP1, RAMP2, RAPGEF5, RAPSN, RARRES1, RASD1, RASGEF1B, RASL12, RASSF4, RBBP6, RBM24, RBMS3, RBP1, RBP4, RCAN1, RCSD1, RELN, RENBP, RFLNB, RGCC, RGR, RGS1, RGS10, RGS16, RGS2, RGS3, RGS5, RGS9, RHAG, RHCE, RHOJ, RNASE1, RNASE2, RNASE6, RNASET2, ROBO4, RPL13, RPL13A, RPL21, RPL31, RPS27, RRAD, RRM2, RSPO3, RUFY4, RUNX1T1, RUNX2, S100A1, S100A10, S100A11, S100A12, S100A13, S100A16, S100A4, S100A6, S100A8, S100A9, S100B, S100P, S1PR3, SAA1, SAMHD1, SAMSN1, SAT1, SCD, SCG5, SCIN, SCN3A, SCN4A, SCN7A, SCRG1, SCRIB, SDF2L1, SEC31B, SELE, SELENOM, SELENOP, SELENOW, SEMA3B, SEMA3C, SEMA5A, SERINC5, SERPINA1, SERPINB10, SERPINE1, SERPINE2, SERPINF1, SERPING1, SERPINI1, SERTAD1, SERTM2, SFRP1, SFRP2, SFRP4, SGCA, SGK1, SGMS2, SGO1, SGO2, SH2B2, SH2D1A, SH3BGRL3, SH3GL2, SHD, SHOX, SIGLEC15, SIRPB1, SIRT2, SLA, SLAMF7, SLAMF9, SLC11A1, SLC15A3, SLC16A10, SLC24A4, SLC25A18, SLC25A34, SLC25A37, SLC25A39, SLC2A1, SLC2A3, SLC2A6, SLC37A2, SLC43A2, SLC4A1, SLC51A, SLC5A3, SLC8A1, SLC9B2, SLCO2B1, SLCO4C1, SLF2, SLITRK2, SLITRK6, SMC2, SMC4, SMCO3, SMIM1, SMIM5, SMOC2, SMPX, SNCA, SNORC, SNX10, SOCS3, SOD2, SORBS1, SORBS2, SORCS1, SOST, SOSTDC1, SOX10, SOX2, SOX4, SOX7, SOX9, SP6, SPAG8, SPARC, SPARCL1, SPC25, SPDL1, SPEF2, SPG21, SPHKAP, SPI1, SPINT2, SPON1, SPON2, SPP1, SPRY1, SPTA1, SPTB, SREK1IP1, SRGN, SRL, SRPX, SSUH2, STAB1, STAC3, STAMBPL1, STC1, STC2, STEAP2, STEAP4, STKLD1, STMN1, STXBP2, SUCNR1, SULF1, SULT1E1, SUSD3, SVEP1, SVIL, SYK, SYN2, SYNE2, SYNGR2, SYNPO2, SYNPO2L, SYT1, SYT14, SYTL2, TAFA5, TAGAP, TAGLN, TASL, TBXAS1, TCEAL5, TCEAL7, TCF7L2, TCIM, TENT5A, TENT5C, TESC, TESPA1, TFEC, TFF3, TFPI, TFPI2, TFRC, TGFBI, TGFBR2, TGFBR3, TGM2, THBD, THBS1, THBS2, THBS4, THSD4, THSD7A, THY1, TIE1, TIGD4, TIMM8A, TIMP1, TIMP3, TINAGL1, TK1, TLR2, TLR4, TLR7, TM4SF1, TM4SF18, TMCC2, TMEFF2, TMEM119, TMEM176A, TMEM176B, TMEM31, TMEM38A, TMEM52, TMEM71, TMEM88, TMOD2, TMPO, TMSB10, TMSB15A, TMSB4X, TNC, TNF, TNFAIP3, TNFAIP6, TNFAIP8, TNFRSF11B, TNFRSF12A, TNFRSF1B, TNFSF10, TNFSF13B, TNFSF14, TNFSF15, TNIP3, TNMD, TNN, TNNC2, TNNI1, TNNI2, TNNT1, TNNT2, TNNT3, TOP2A, TOX3, TP73, TPM1, TPM2, TPM4, TPP1, TPPP3, TPSB2, TPX2, TRDN, TREM2, TRH, TRIM22, TRIM55, TRIM58, TROAP, TRPC6, TSC22D3, TSHZ2, TSPAN33, TSPAN7, TSPO2, TTK, TTLL7, TTN, TUBA1A, TUBB, TUBB1, TULP4, TYROBP, UACA, UBE2C, UBE2E3, UBE2L5, UBE2S, UBE2T, UCHL1, UCMA, UCP2, UNC45B, USP36, UTS2, VAMP5, VAMP8, VCAM1, VCAN, VCL, VEGFA, VGF, VGLL2, VGLL3, VIM, VMO1, VNN1, VPREB1, VPREB3, VSIG4, VSTM4, VWA5A, VWDE, VWF, WAS, WDFY4, WFDC2, WRNIP1, WWP2, XKR4, ZBTB18, ZDHHC19, ZFAND2A, ZFP36, ZNF106, ZNF185, ZNF267, ZNF385B, ZNF385D, ZNF425, ZNF572, ZNF620, ZNF783
